Paper: PMC6343279
Gene lists read by software from the paper's tables and supplementary files (Rummagene). Names were converted to human gene symbols, whatever the organism studied; row order is not kept.

Column: 13046_2018_1009_MOESM2_ESM.docx-0-Gene_name
Caption: Cells were transfected using Lipofectamine **2**  Table S1. List of Human β-Tubulin Isotypes qRT- PCR Primers used in this study. aIn a number of locations Inosine is inserted to break up runs of four or more Gs that might lead to unusually stable secondary structure
Genes (8): TUBB3 TUBB1 TUBB4B TUBB6 GAPDH TUBB TUBB2A TUBB2B
